Source: Rummagene, which extracts columns of genes from supplementary tables. Genes are given as human symbols even where the study used another organism, and not in the table's order.

Genes (2355): EPHB1, ST6GALNAC2, JUN, CHRNB2, PWP1, TNFSF8, MXI1, TSEN34, TMPRSS11D, MICA, TMX4, CAMTA2, PROCA1, METTL26, CRELD2, KAT6A, CLDN20, TAS2R4, SNCA, TMSB10, C2orf68, R3HDM4, KLC3, PCGF3, ATP6V1A, CAMK1D, CKAP4, TCP11L1, CGREF1, DIMT1, PRKAR2B, MRPS24, TTC39B, ASL, KYNU, SMARCB1, JAK1, EP300, DUSP5, DPEP3, TXNDC15, NCAPG2, ADD2, LHPP, MRE11, MKNK1, GOLGA7, LRIG1, DNAJB5, OLA1, LAX1, PLCB4, MTNAP1, JAGN1, COPB1, PER3, UTP14C, BACH2, GATM, CCDC18, AKIRIN2, NDUFB1, CXCR1, NRG1, OMD, PIGP, SNX6, BLTP3A, SMAP1, MYRIP, ANKRD27, SERTAD4, H2AZ1, MRPL18, IL4R, TEK, GPR155, CORO1C, GDI2, STX2, CACNB2, SP4, ZBTB7B, CHMP4B, NOC3L, NEK6, EGLN1, PRKAR1A, AP3S2, AFG2B, CD37, THBS3, MAPKAPK3, CD101, MADD, MICB, NDUFS5, ASCC1, NPC2, ACTG1, TMPRSS9, PPP6R2, ATRAID, SEMA6A, TRAPPC12, YWHAB, WWP2, SUSD1, FRMD3, INIP, STAMBP, DYNLL2, MTSS1, IRAG1, MPZ, ZNF83, SLC67A2, WARS1, ASAH1, NDUFA10, LMBRD1, MIMS2, PELI1, SPON1, PTTG1IP, COPS3, ADAT1, SPECC1, NPEPPS, RAPGEF2, TMEM50A, IFITM3, ARL16, STYXL1, ACP3, C9orf72, AMACR, FGFBP2, KIN, TAS2R19, BTNL3, LIPN, CDC42EP1, SEMA4D, MEFV, COX7A2L, NPY5R, IPMK, MT1F, HDGFL3, SH3YL1, SUPT4H1, ZNF497, SRPK1, LARP1, RPN1, METTL8, UGDH, CPM, RPL36AL, CREG1, NIN, AFDN, KRT23, MAL, SSH2, CD84, NR1D1, NDE1, RAB27A, TTC5, ALOX15, RYBP, ZNF502, SLFN12L, THUMPD2, ANXA3, TIAM1, DPYSL4, ZNF697, IARS1, TTC38, LRRC7, NCK2, FBXO3, COG5, FEM1C, STIMATE, NMI, FAM110A, TNFRSF1B, ST3GAL1, DEDD, PRKAB1, CKAP2, ATP2A2, RNF175, P2RY14, SIDT2, SCRN1, ESR2, GDPD5, SIK2, B4GALT4, SLFN5, CDCA7L, ADCY7, SERHL2, TTF2, EOMES, PPP1R9A, CALCRL, GSDMB, GSAP, CD302, MCM7, INTS4, NEDD1, SNX2, PRKD3, RAB3IP, NOP53, NFXL1, ARPC2, LRRC8B, RCSD1, FNBP1, LRRFIP2, GRB2, CFAP97, NT5DC3, RBPMS2, SLC28A2, OASL, MYL12A, RNF43, SLC25A24, CBR3, CFAP210, DMAC2, SAMD9L, N4BP2, COPG2, ARFIP1, BTG2, SYNM, KIF5A, PYGB, RAD23B, EIF4EBP2, ATP6V1E1, KCNQ5, RHOU, MYOM2, CMC2, RRAGD, ZSWIM7, PID1, SAMD12, SELENOK, NCKIPSD, SLC18A2, P3H2, MSRB3, HNRNPDL, TOPORS, OSCAR, ZNF484, PIGS, LARS1, PSMB8, HLA-DOA, SEMA4A, ELMO1, GGNBP2, FLOT1, KAZN, PRDX6, HVCN1, ANP32E, ACOX1, EAF2, SLC18B1, FN3KRP, CASP1, VWDE, DNAI7, ARHGAP19, ENPP6, DDX17, RNF168, PARN, ZNF48, POLB, BCAT1, SLPI, FPR1, CLCNKB, ZHX2, MPPE1, STAU2, AKR1C3, TPGS2, SLC44A4, COPS5, HAL, SLC12A1, ZNF514, RHOBTB3, ZYX, PAFAH1B2, CLEC7A, BCDIN3D, SARAF, SLC39A1, HBG1, LYRM2, ARL14EP, GPD1L, ZNF169, ADCK1, ABR, EXOSC6, IL18RAP, NDUFS2, NFKBIZ, TRIT1, SRD5A1, SRD5A3, CTHRC1, CSTB, PAG1, PDIA6, TMEM121B, ZNF460, BMP2K, MTRF1, HLA-DPA1, IBA57, FHIT, PRPF38A, STEAP4, PDHB, ITGA4, ECHDC1, FAN1, RPA2, SEC61A2, METTL4, SLC22A23, DNASE2, FAM117B, IFI35, WDR82, NACA2, BST1, GPD2, EEF1AKMT3, VPS29, CASP4, PRKCA, NDUFA6, BORCS7, GBE1, SLC71A2, TBC1D30, SGO1, WHAMM, PCNX1, EPB41L2, TPK1, PPP1R17, MAPRE2, STK17A, COA1, MXRA7, CLK4, SCAMP2, EXOC2, TMEM140, TADA2A, FOXRED2, PRRC1, LAMC1, PXK, BAIAP2L1, MYO18A, RBM6, RSU1, POLR3G, DDX60L, GPR22, SLBP, RASSF4, IFNG, PAAF1, DOCK10, NUP58, NDUFV3, VWA5A, UCP2, PLB1, ALKBH1, SESN1, GALC, NDN, BRI3BP, EHHADH, TUBB2A, METTL18, COX6C, TMEM116, CDA, RMI2, HSD17B11, ARL6IP1, SNX1, ARL6IP5, SCRG1, YME1L1, TNNT1, TAP2, BET1L, RNASET2, PSMD13, TREM1, SVIP, CCAR2, FMNL3, VAMP5, MR1, ENDOU, STK10, MEF2A, FBN2, CNIH4, SDR39U1, YWHAH, SLC36A1, CSGALNACT1, NMT2, NSUN4, BIN1, REPS1, MMAA, TM2D2, NALF1, IFT88, DNAAF5, DHRS12, USP15, SCLT1, CCL3, GTF2H1, FAM171A1, COQ8A, P2RX7, CASP7, CCDC146, CALR, TP53I3, PABPC4, IL21R, PASK, PRDM8, CELF2, LPGAT1, GGPS1, KCNAB1, IKZF3, RNF185, CCS, MS4A14, MGME1, MED30, LIN7C, MCM8, ZNF213, GAS7, LCMT2, STXBP4, S100P, GPR52, OCIAD1, RNPEP, GCOM1, NOD2, KIF1B, LACTB2, IL33R, KLHDC3, PGM5, OPRL1, PLSCR1, TSGA10, HNRNPAB, DISC1, EBPL, IER2, GMPPB, ALDH8A1, RTF1, GINM1, TNFSF14, RMND5A, SLC66A3, IL24, CYP4V2, MAP3K5, ENC1, TEF, HSDL2, KLRD1, WNK1, PPARGC1A, ZNF260, PIP4K2B, SMDT1, ZNF749, MED31, RBM26, TIAM2, CNN2, RSBN1L, UBE3B, CRIPT, ELP5, POLR2L, NSFL1C, SLC14A1, TANK, QKI, RPS23, ZNF561, IVD, RRP12, PRH2, TAGAP, TMEM245, ZNF772, TMEM176A, CNGA1, LRRC25, LCLAT1, SIDT1, CD52, IL15RA, SLC37A3, HAND2, YBX3, BPI, SLC22A4, TASOR, SNTB2, AFAP1, UQCRH, PPP1R14A, PPP2R3C, ACADM, CD59, JAML, CXCL8, GPR160, GRINA, SOCS2, CLTB, VAV3, HERPUD1, MINK1, POU2AF3, KANK1, DEPDC5, GRIP1, UFL1, MRPL21, CD300E, STYX, EXO5, FBXL17, KIFBP, AGA, ADGRE1, TTC3, PPIE, STIM2, ALDOC, ZNF121, MEAF6, ZNF257, NCALD, ADK, PXYLP1, HPCAL4, LILRA3, ALCAM, SBNO1, TNFSF12, MFN2, ARRB2, IPPK, BEAN1, TNPO3, FAM13B, ETV7, CFD, SP140, NECAP2, ZC2HC1A, TRPT1, ASB3, PI3, CBLN3, SIRPG, GM2A, PSD4, CMBL, SURF1, USP22, VAMP4, FARP1, SECTM1, APOBEC3F, MTHFR, NEO1, HELB, LIMD2, TPM2, MLLT11, RTL6, TAS2R50, PDZRN3, SGCE, FANCA, CTNNAL1, ASGR2, TRDMT1, SULF2, FECH, GAPT, CARD16, APBA2, DLX6, TGS1, WEE1, ZNF324, PCED1B, SLC19A2, PKNOX1, CHSY1, FASTKD1, NFAT5, F5, ZNF253, ETFA, PKHD1L1, NOP58, RUBCNL, PPT1, SLFN14, MAP3K7CL, FAM185A, IGHMBP2, TMEM109, RETREG3, ANXA11, F11R, ATF6, PARP1, IQGAP1, MARCO, IL7, VDR, RELCH, PRXL2A, TPM3, CLIP1, OSBPL8, NACA, NATD1, PARP9, SLC1A4, MPP7, ANKIB1, MON1B, MX1, OTX1, SHTN1, RNF167, MGST3, MANEA, FLVCR1, RPL35A, EMC8, PRR4, TIMM13, MLKL, ERAP2, SLC7A8, NFE2L1, AMIGO2, CC2D2B, SLC11A1, FAM177A1, CST7, SKAP2, POLI, CXCR2, CENPK, ELOVL7, NABP2, CHI3L1, ZNF586, PRCP, CNPPD1, NSUN2, TCHP, NXPE3, PPM1F, GCM1, RNF41, PLOD1, PLCL2, ECHDC2, PAQR7, PVALB, SMG5, NLRP2, DPEP2, GIMAP1, INVS, SPOCK2, PGLYRP1, CDKN2B, CROCC, LRWD1, ADAD2, DENND11, ERMP1, PAQR6, ATF1, PRDM1, GCFC2, KRT1, IMPA2, TMBIM4, CIRSR, SPAG7, GET1, IAH1, RIC3, ACSL6, SLCO1A2, RAD54B, ACAT1, BTBD7, SERINC2, PSTPIP2, NMRK1, CEP78, CNRIP1, SSU72, BANF1, CLEC12B, SFXN3, TCN1, PPP1R3B, CPNE3, DTD2, SPRTN, ABRACL, TOM1, DEMA1, POP5, TAF1B, KRR1, MNDA, ECD, CLCN3, ADGRE2, MRPL48, ZNF143, ANXA5, HTATIP2, SYNJ2, MRPL30, ABHD17C, CCDC90B, RGP1, ZNF664, U2AF1L4, ZNF354A, ADSS2, NCOA4, GLRX5, PSMB7, TRAP1, CNOT1, TLR4, TRAF3IP3, CLEC5A, USP37, RASA3, KLHL11, PPP3CC, GEN1, RCCD1, DGKD, FN3K, NBR1, XYLB, SNX11, PATJ, PRORP, FAM177B, RIN1, KLHL3, MTHFSD, APMAP, ITSN1, C1orf87, CCDC91, LRP2BP, TOR1AIP1, CALM3, HSPA1B, P2RY13, DYNC1LI1, CAMK1, RPAP1, MANBA, SPATA20, PIM3, USF1, SETD9, SHMT1, SCFD1, MTERF4, FADS2, ZYG11B, LYZ, ESYT2, VAMP3, NAGK, LNPEP, TPH1, DLD, SCAP, PDE8B, HS3ST4, ATG10, PKP4, ISG20, FUT8, DIP2A, PLA2G4C, CALML4, ABCC5, SLC6A6, HPCAL1, CTSH, ABHD2, CLEC1B, FKBP15, KRT2, CLIC4, XBP1, LGALSL, DNAAF2, DNAAF11, ARNT, BORA, EIF2B1, RNF114, INPP4B, GSTT1, CPEB2, ECM2, MAN1A1, BLVRA, LGALS8, MVB12B, RBM43, MSRA, GUSB, TMEM204, WDFY2, SMCO4, SLC24A3, ZKSCAN7, SNAPC4, KANK2, LANCL2, DDX18, ELOF1, VPS53, NCAPD2, BCCIP, CEACAM21, DAPP1, CCT3, MIER1, MSRB2, KNSTRN, RTKN2, SLC35E4, ST6GALNAC3, DHX38, FAS, INO80, TDRD9, MPEG1, C20orf96, SQSTM1, NELL2, KRT10, CD151, LGALS9, F2RL2, CNDP2, NCOR1, GIT2, CLHC1, TMEM156, CTSB, NOD1, DOK6, GHRL, TOMM34, PLIN2, U2AF1, RPL13, ZBTB8A, POFUT3, TXK, PTGR3, RPS5, ACCS, RAC2, MAPK9, CA6, C9orf78, F13A1, SUSD3, LETMD1, USP8, FKBP9, MSH2, TM9SF2, LIPC, TNS1, TREML4, ABAT, DCTN5, TGFBI, FADD, CYP4F3, USB1, ITGB3BP, LMAN1, ARRDC5, NUCB2, MAPKAP1, BCKDK, MDM2, TBC1D4, TEN1, TOR1A, CHI3L2, ANAPC13, POLR1D, ZCCHC17, TIGIT, GSTM3, ZNF429, ASRGL1, ATOH8, SDHAF3, SLC26A5, MERTK, NAPRT, GPNMB, LRRC47, ZNF780A, S100A8, TRAM2, JMY, TPST1, IMMT, GRAP, FCN1, PPM1K, HEMK2, TRIM66, CBS, HEY1, CTNNA1, IGFBP3, NUDT12, MIPOL1, CCL28, SAAL1, KATNA1, MBLAC1, ELP3, NPHP3, PTTG2, TFRC, DNASE1L3, CASP8, PPP6C, NEIL2, RNF14, SCGB3A1, KCNN4, PTK2B, CRISP3, SPTLC1, EPS8, CPVL, ERO1B, PRMT2, PPP1R12A, GGACT, SUPT20H, TIPIN, HM13, SLC20A1, TRPM6, PISD, MAP2K5, FBXL15, TUBG2, GIMAP5, VSIG10, CLEC4F, POLR3F, LTA4H, CRISPLD2, ANKH, SGF29, POLR3K, CLOCK, RNF150, TRIM68, ARL6IP4, GUF1, TRIM37, SLC8A1, RBBP5, MAGEF1, CHURC1, FXN, SERPINB8, COL9A3, GPX4, TMTC1, SYNGR1, MAP1LC3B, ZDHHC7, ZNF205, IVNS1ABP, PARP14, PSMB1, BORCS5, ARLN, ZNF264, B3GNT2, RAB11FIP4, CHD7, CTBS, VNN2, NEK3, DOCK7, EPCIP, CARHSP1, TSR1, CTSZ, CCDC167, LYG2, HLA-DOB, AMT, ROBO3, HNRNPM, FLCN, GTF2A2, CYP1B1, MTUS1, FGFR1, DDA1, MLH3, RABGGTA, CXCR6, CD300C, DCTD, RAB29, TAOK3, CD9, PFKP, MCM6, ASNSD1, MRPS10, TMEM41B, USP45, HOXB2, GNA12, NLN, ADARB2, ALG11, FBXL13, RCC1, SPSB2, SNRNP27, ERICH1, AFF3, GAA, CCDC32, SIGLEC10, OSTF1, CFLAR, GPR146, THEMIS2, CD55, CMTM7, CYP4F12, XPC, CTC1, SLC31A2, ENOSF1, SIRAL1, ABCG2, GRAMD1C, FAM3B, ARPC5, MCHR1, KANSL1, STARD5, LPAR2, DEF6, NUFIP2, BTNL9, ZNF155, MPO, SLC7A7, ABCC1, NPTX1, ZNF710, PYROXD2, TACC3, CD22, ELP2, NCOA6, VRK3, TLDC2, BLCAP, C5orf58, CXCL5, EPHA4, KLRC3, ZMIZ2, TSTD1, LGALS12, ORMDL3, ANKRD28, HCLS1, LCP2, RUFY1, UGP2, CEP104, ZNF793, UQCC1, BUD23, OR2AK2, SERTAD2, WDR7, MIF, ARHGAP31, PYCR2, SLC25A16, NELFCD, EPB41, TMTC4, TTC12, PDXK, FCER1A, DNLZ, PDE5A, DUS2, MDGA1, ZSCAN32, DGKQ, LOC391322, ALDH1A1, SLC15A4, PIAS4, NUP43, DRC8, SENP7, WDR37, ERAP1, GIMAP8, TANGO2, TMEM9B, NRBF2, SESN3, CMTM3, GNS, IL26, ACSL5, BSCL2, MAP3K20, RAB30, NIT2, NLRP6, SURF6, CD53, TACC1, FTSJ3, SLC22A15, NECTIN2, HLA-DRB5, TMEM147, CFAP95, TSEN2, SF3A3, GOLM1, PSAP, RAP1GAP, CDKL1, ZBTB37, SLC24A4, S100B, SELL, CCM2L, MS4A6A, KDM5A, TRABD2A, CD200R1, KCNH3, ANGEL2, RPL41, PIK3R3, AKAP10, JADE1, CRLF3, ZBTB43, PTGDR, ZDHHC2, SLC6A20, CCL4, HUS1, YBEY, CFL2, NAPEPLD, RAB17, BCL7A, KLRC1, CDK11A, GORASP2, MBTPS1, MGST2, FBH1, RAB23, SLC40A1, ACP6, PFDN5, RNFT1, TMEM45B, RPS9, IRF1, ACVR2B, ITLN1, ARHGEF3, TTLL3, SIPA1L2, NDFIP1, CBR1, SNX18, HEATR4, LMTK1, INSIG1, ESRP2, REEP1, ZMAT3, SIGLEC12, MRPS21, SDCCAG8, CNTNAP2, POU6F1, DUOX1, ATP5IF1, CRYZ, HLA-DPB1, SSBP2, ZSCAN29, ARRDC4, RNF187, FHL3, KLK1, IGSF6, CAST, MICAL1, FCGBP, RAB31, SVBP, CD40, SEC13, BFSP1, MTHFS, MRPL35, RBL2, MYEF2, ZNF318, GCC2, RAPGEF1, PLEKHM1, RAB20, NQO2, PGAP6, SNX25, PNPT1, DZIP3, PLAGL1, SLC35B4, RWDD2B, RWDD3, CAMK2D, GNRHR, NTAN1, TBX19, CNOT9, PDCD6IP, URM1, LILRA1, PGM2, KIAA0753, LIMK1, HBQ1, ASB13, PTDSS1, ACAD9, SBF2, ITIH4, BBS2, PLAA, PARP15, TPRG1L, ARSB, PVRIG, SLC38A1, FDFT1, SPTLC2, SOAT1, SARNP, PLXDC1, LPP, MAP3K3, MRPL9, OLIG2, PADI2, ZNF773, PEAK1, C4BPA, RCVRN, EBLN2, ADPRH, PILRB, ERMAP, ARHGDIB, SERPINF1, MTG2, FOXRED1, SENP3, RDH13, PF4V1, SUPT3H, FCGR2B, TAS2R46, RPRM, MFSD8, GTPBP10, IDO1, DTD1, CCR5, APPL2, CPD, PPFIA4, OGN, VKORC1L1, CDC123, RETSAT, VPS41, PTPN7, LEPROT, USP34, PTPN12, FMN1, INKA2, B3GALT6, TMEM106C, GSN, BBS9, ISCA2, WIPI1, LDHC, SDF2, CC2D2A, PITRM1, RNASE4, PARK7, CXCL16, GNG7, TDRKH, CHRNE, KPNA1, ZNF266, EPB41L3, RNMT, ZFP28, ELOA, ATP5MC3, LTO1, PCMTD2, PAM, ABCC3, OSGEP, HSP90AA1, FNTB, DLST, SPIRE1, PLD6, EYA3, PDZK1IP1, GINS4, ANPEP, PIGX, CA2, SCGB3A2, VASH1, CAP1, ZNF333, ACP2, UBE2D1, HNRNPD, ELMO2, CYSTM1, ARHGAP22, SNX27, CD93, SYNE2, SLC48A1, NT5M, MUC20, ZNF544, PPP2R5A, VAMP8, CASP10, ZNF718, CTBP1, RALA, STK24, CD14, DCAKD, BTNL8, XPNPEP1, ZNF589, IPO8, LRRK2, LPL, PPFIBP2, APOL1, PMM2, C1QTNF7, TMEM71, HSPBAP1, CLMP, KCNAB2, FADS6, AVL9, SUN2, PHF11, CHST13, ZNF641, KAT2B, RNF2, ZNF337, PHLPP1, SMAD5, ACOX3, SEC22C, TMEM220, APOL2, SH3BP2, NAAA, CEP43, MSANTD4, WDR1, FUCA1, CTSC, LPAR1, PAK1, SREK1IP1, ADPRM, RSPH3, RUNX2, BCAS4, SIRPD, POLM, ACAP1, RNF13, KLKB1, ATP6V0D1, LIAT1, IL1RAP, PDZD8, HSD17B13, GPN3, ACAT2, BAZ2B, CCDC163, PFN2, SYS1, TMEM80, PTPRM, COL18A1, DNAJB1, PSEN1, FAM107B, THBS1, SMG1, GSDMA, ERO1A, BAG5, TUBD1, REX1BD, PTCH1, MAK, TRIM8, ELAPOR1, DSE, NSG1, ZNF626, ALOX12, HKDC1, CRKL, GTF2F2, UFSP1, TNFRSF10B, SLFN13, PCED1A, CAPG, KLHL8, PTGR2, ATP13A1, SNAP29, ERN1, HLA-DQA1, EML4, AIMP2, KLHDC4, AIRIM, ASAP1, OR2L2, CENPP, NLRC3, CEP97, GRAMD2B, FCHO2, CLTCL1, RELT, PIK3IP1, ZNF66, FBXL5, LHFPL2, KLRC4, ENTPD1, ADM, MMUT, MAK16, DIS3L, F2RL1, INO80E, SLC45A4, KDM1B, ORAI2, HIF1AN, DAP, TFIP11, CD300LF, GPR141, CASP5, FOLR3, NNT, LY75, MEPCE, MSR1, SEC61G, KHNYN, TAGLN, SMIM8, CCDC125, TMEM158, CYBA, GAR1, FGL2, MORN3, ITGAX, PAPSS1, TBC1D7, ZNF100, GFPT1, TRIB2, PIAS2, PPIL3, MYH11, ADAMDEC1, CREB5, TXNRD1, ANKRD37, SCCPDH, DDAH2, CCR3, MCUB, PADI4, PPWD1, BASP1, HAVCR1, CYBRD1, LBH, MCC, NDUFC2, PTPRN2, SLC39A9, PLN, NLRC5, IFT57, THEM4, TEDDM1, RBIS, ICOSLG, GPR162, ALPK1, RNGTT, CIB1, MAPK1, GYPB, UFD1, RESF1, OLIG1, TK2, TJP2, RIF1, PAQR8, RNF19B, H6PD, TAMM41, MRPS18C, RNASEH2B, PYM1, ANKRA2, PRIM1, TRAK1, YIPF5, MRPL43, ZBTB38, LRRC4, ST7L, TIMM10, CCK, NCF2, MKRN2, TPCN2, RALB, PGBD4, BPHL, NUDT2, RPAP3, SPP1, KDM6B, ZNF622, CNR2, CD164, HAUS4, EFCAB14, ARMC5, TMED7, CYP26B1, CSTA, TRAPPC4, KIF11, RAB6A, ZRANB1, SP140L, NAPG, USP4, DENND1C, PRUNE1, CEP192, TES, NPEPL1, DEFA4, ERGIC3, SRPK2, ASNS, RGS2, TADA2B, MAP7D1, TMCC2, MRPL10, ARHGAP15, LSG1, KCTD20, PAIP2B, SLC35F3, LOC728392, USP53, GPX7, C11orf21, ADI1, ACTA2, RERE, ANKRD55, RALBP1, ITPA, TRMO, CTSW, CSF1R, TAS2R14, CCDC174, PRDX3, ZNF417, CAT, PDC, CIPC, MAN2C1, SMAD1, TIGD3, GOLGA4, VAPB, KLHL5, DPY19L3, ARID1A, LIPT1, TAPBPL, PLEKHA1, PRKACB, C21orf91, MRPL51, HSBP1L1, WSB1, PELO, TLE4, PPIC, TTC32, LRRC8D, ADIPOR1, CCSAP, NSUN6, MACROH2A1, ZNF623, CCDC7, KSR1, CLCN6, SEC14L1, HEATR3, PARM1, ARF3, DYNLT1, ANXA1, PATL2, NIPA2, TECPR1, CEP19, R3HCC1, PLBD1, TYW1, ATL2, PPP2R1B, HES6, AKR1E2, INPP5B, KCNS2, TMT1A, SAT2, LSM14A, XRRA1, NHERF1, LCA5L, PLEK, BHLHE40, SMOX, RNF166, NDUFB2, ADCY9, GMCL1, EMC1, ZNF91, PPP4R1, MAD1L1, TKT, ITIH2, CD160, SCO2, TERB2, RCBTB1, PRKCB, APOBEC3B, PAFAH2, FCRL5, TUBB6, ALOX5, NOP10, TNNT3, TBCD, ASPH, SLC49A4, IL1R2, SLC7A6, SPATA1, SCP2, ZNF281, DCBLD1, VAPA, SIRAL2, PLCL1, FKBP1A, DSC1, HAGH, TMCC3, NEK1, FCRL3, CNIH1, TAS2R30, C7orf25, GBP3, STX17, SORT1, RPAP2, CCSER2, TCF7L1, TAS2R43, TSPAN3, DDB2, SIRPB2, PCYT1A, KNOP1, BMERB1, RNASE2, SLC25A32, CHLSN, ANKDD1A, SYCP2L, CD36, IL12RB2, MAN2B2, PCP4L1, MT2A, SNAI3, NEB, ILRUN, NEBL, CLN6, B3GAT2, NCSTN, ITM2B, HS2ST1, MTARC1, TFAM, CSNK1A1L, B3GALNT2, GGCX, PANX1, ALMS1, CDC16, LRRFIP1, ORMDL1, TIFA, ISCU, GATAD2A, UVSSA, ANK1, KREMEN1, AGTRAP, USP3, TSHZ3, RAPGEF3, PALM2AKAP2, MRPL54, SNX5, TRMT112, P2RX1, IL18R1, COA6, MPZL2, THUMPD3, TRIM4, MCM3AP, GPR180, SMARCA4, CHN2, CKLF, TMEM92, IRF2BPL, MRPL2, MFSD6, ADORA2B, TPM1, SEC31B, ENDOD1, ANKEF1, STN1, TBC1D14, CCR2, MYOM1, GNG2, TRIM35, ZNF316, AFF1, MSH3, TMOD2, PTPN18, PJA2, SYCP3, TMEM51, FEZ2, ASCC2, ALDH3A2, PPIL6, HP, NTPCR, STK39, DDT, TMEM176B, RNF8, ZNF804A, COQ2, DUSP18, SLC60A2, OLFM1, IFI30, FRAT2, RHCE, RFLNB, HIP1, CTSK, RNASE6, SFXN4, CKMT2, GSTM4, IQCE, ECE1, CTXN2, UBE2F, UTS2, PEX6, DCAF4, ZNF140, LRRC18, DNAJB6, TRA2A, ZFP69B, MS4A7, GALNT14, EIF2AK4, HEATR1, SPMIP3, RNF44, KDM7A, PICALM, RAD51C, ACTR1A, DCLK2, ZNF76, FRAT1, EPM2A, WDR5B, C1QL3, DDX59, FZD1, CALHM6, INHBB, ENTPD4, PLAAT3, LIPA, MTMR10, SUSD4, HBP1, NBN, RNASE3, ZNF397, FAM43A, H1-0, CLEC12A, POU2AF1, CCR1, RPL22L1, OR2W3, SEC14L4, QRICH1, SENP6, BIN3, CRCP, FXYD5, SLC25A1, FGFR2, ERI1, CCNT2, ABCG1, ITSN2, SRXN1, EPHB4, CD1E, ATP5MJ, ZNF132, OAS3, HOXA2, DDX5, EPPK1, ZNF160, AP4E1, WIPI2, PRAM1, EIF6, NDUFB4, FYCO1, FPR2, QDPR, SAMHD1, RPF2, PROK2, TMEM144, WDR91, SHKBP1, TOMM5, AKAP7, RTN1, BEGAIN, MRPL39, AHI1, VCP, FAM184A, ZNF880, LTAP1, IKZF1, TPD52, ZDHHC18, DGLUCY, TCF19, PDXDC1, FNIP2, WLS, PICK1, ADAM17, ABHD12B, PEAK3, ALKBH3, IL16, SMU1, ABCC4, PPP1R21, GALT, GPCPD1, WDSUB1, SNX16, DHRS9, DTWD1, RPS20, RAB38, SERPINA1, CIMAP2, UEVLD, CRIM1, IFRD1, NUP42, NFKBIA, TNFAIP6, TMEM154, SOFU1, RPIA, PHACTR1, BAG3, PSMB3, VNN1, OAS1, IQGAP2, LILRA2, UTP23, SMARCE1, MGMT, FNBP1L, TTLL4, CDKN2AIP, CYP27A1, CDK2AP1, FAM174C, FCRL1, PACSIN2, IFITM2, TATDN2, SNRNP25, PTPRJ, ZNF605, ISG15, ARL4C, ZNF568, ASPN, MFHAS1, DNAH7, AS3MT, FHIP1A, STX8, ALDH2, CCDC198, CCDC127, GPR27, EPSTI1, UCP1, CPED1, FCRL2, CARD8, NUSAP1, TACSTD2, HLA-B, CPA5, ZFAND2A, PPIP5K2, LRRC58, SCD5, LMBR1, POLR1H, DHX35, HK2, TNRC6A, NDST1, RGS10, CDS2, TSPAN2, SAYSD1, UBA6, CAMKK2, MRPL34, TXNDC16, PGM1, ALS2, FLI1, UBA7, DRICH1, DR1, HMGXB3, IFNAR1, CASP6, SAP18, DEGS1, ANXA6, GP6, IRAK3, RFWD3, MTCH2, CDC14A, ZNF106, NDUFA12, ARHGAP24, LLGL2, CIAO1, RPTOR, IL1RN, VTI1A, MRPL42, NIPAL2, JUP, NINJ1, KLB, LPIN2, SIGLEC14, UGT2B11, DOK4, LDLRAP1, ARAP2, SERPING1, DDX11, HSD17B4, GRIK1, DND1, EIF4E3, RPP14, COQ5, TTC9, CD300LB, GALNS, ATP8A1, LONP2, SH3BP1, DSP, DHX32, TMED5, FBLN5, NDRG3, TYW2, STAT6, NPAT, VSTM1, RNF182, GIMAP4, FCER1G, IGFLR1, SPX, RABGAP1, TYSND1, ENTPD3, ZNF738, SIGLEC5, GASK1B, CLEC9A, NAXD, REEP5, NUCB1, AGBL3, HINT1, WBP1L, LYRM7, SNRPB2, CNP, ALOX5AP, UBE2E3, LRMDA, RYR3, ANKRD44, CEP63, LAP3, DAPK1, SH3BP5, NUP88, GLIPR1, RHD, BAG4, MPP2, PHACTR4, TLR5, CEP128, SNX19, IFNAR2, C1orf174, RBP7, COX6B1, KCNJ15, MTFR1, CORO2A, LAPTM5, SPSB1, ITGB2, TMEM9, PIGG, STK25, CDK5R1, ZNF23, ANKRD10, COLGALT2, HEBP1, AK5, IER3, KLC1, CAPN2, RPL8, CTNNB1, AOAH, HIVEP2, GPATCH2L, TMEM258, FAM114A2, MACF1, CSTF3, TMUB2, TMEM64, SESTD1, TLR1, C5orf22, LGALS2, EXOG, TCTN3, ARHGEF18, SCRN3, ANKRD34B, PTGS2, ANK3, TANC2, BRD3, MPHOSPH6, RPH3A, ZFP90, SPTBN1, CPNE1, ME2, PITPNA, TSPAN16, GLMP, NKX3-1, ZNF727, KBTBD7, CERK, MESD, AOPEP, DENND3, YTHDC2, EXOSC9, KCTD10, ADAM28, CDH2, LRRC28, TNFRSF9, DLEU7, COPA, HLA-DRA, ZNF595, GALNT6, DHX58, CARS1, EFR3A, PIP4K2A, SNRPD3, IL17RA, NME8, CX3CR1, THBD, KRT77, SLC35A1, H3-4, BLOC1S2, ZACN, CHST11, DHDDS, SRA1, PINK1, APOBEC3G, CUL2, SLC22A5, ARK2N, SERPINB10, KCNJ1, CD44, JARID2, CHPT1, ACYP2, PRUNE2, MTMR11, SLC13A4, COX15, DOCK8, WDFY4, CPEB4, SIX5, SSR3, SYK, AAMDC, TMEM252, MED28, MED19
Column: Table2.XLSX-Peripheral_Blood-ID
Caption: Click here for additional data file

Paper: PMC9478571 (part 2 of 3)
